Paper: PMC8324843
Gene lists read by software from the paper's tables and supplementary files (Rummagene). Names were converted to human gene symbols, whatever the organism studied; row order is not kept.

Column: 41467_2021_24795_MOESM1_ESM.pdf-16-Unnamed_1
Caption: downregulated in shIWS1 cells were similarly upregulated or downregulated in shIWS1/MT-R cells (Supplementary Fig. **1a, b**)  Supplementary Information
Genes (5): SF3B1, IWS1, GAPDH, U2AF1, U2AF2

Column: 41467_2021_24795_MOESM1_ESM.pdf-29-NSD2
Caption: downregulated in shIWS1 cells were similarly upregulated or downregulated in shIWS1/MT-R cells (Supplementary Fig. **1a, b**)  Supplementary Information
Genes (12): SRSF1, PSIP1, ASH1L, PHF1, SMYD2, PTBP2, PTBP1, MSH6, NSD3, BRPF1, GLYR1, MORF4L1

Column: 41467_2021_Article_24795.pdf-7-Unnamed_1
Genes (5): U2AF2, AKT1, GAPDH, AKT2, AKT3
